Paper: PMC8423434 (part 1 of 3)
Gene lists read by software from the paper's tables and supplementary files (Rummagene). Names were converted to human gene symbols, whatever the organism studied; row order is not kept.

Column: mmc2.xlsx-Diffrentially_expressed_genes-Unnamed_0
Caption: TFCP2L1, KLF17, KLF4, STELLA (DPPA3), DPPA5, DNMT3L, KHDC1L, and ARGFX (Figures 3C and S3A; **Tables S1**)  Table S1. Normalized counts of all genes in HENSM-ACT naive and TesR primed samples, measured in WIBR2 and WIBR3 cell lines, related to Figure 3
Genes (2273): A4GALT AARD AARS2 ABCA1 ABCA13 ABCB4 ABCB8 ABCC12 ABCC8 ABCG2 ABHD15 ABHD8 ABI3 ABR ABTB3 ACADL ACAP1 ACAT2 ACER2 ACKR3 ACKR4 ACOT4 ACOX1 ACOX2 ACSBG2 ACSL1 ACSL4 ACSM1 ACSS1 ACTA1 ACTA2 ACTC1 ACTL6B ACTN3 ACTRT3 ACVRL1 ADAM22 ADAMTS1 ADAMTS16 ADAMTS19 ADAMTS7 ADAMTS8 ADAMTSL1 ADAMTSL2 ADAMTSL5 ADAP2 ADARB2 ADCY2 ADCY5 ADCY6 ADCY8 ADD2 ADGRB2 ADGRB3 ADGRD1 ADGRE5 ADGRF3 ADM ADRA2B ADRB2 AFAP1L2 AFF2 AFP AGL AGMAT AGPAT3 AIF1 AIG1 AIM2 AIRE AK9 AKAP3 AKNA AKR1C1 AKR1C3 ALCAM ALDH1A2 ALDH1L2 ALDH2 ALKAL2 ALOX15 ALOX5 ALPG ALPK1 ALPK3 ALPP AMBP AMIGO2 AMN AMOTL1 AMOTL2 ANG ANGPT1 ANGPT2 ANHX ANKDD1B ANKRD18A ANKRD29 ANKRD33B ANKRD34A ANKRD34B ANKRD35 ANKRD55 ANKRD6 ANKS1B ANO1 ANO3 ANO9 ANOS1 ANXA9 AOX1 AP1S2 APBB1IP APCDD1L APH1B APLN APLNR APOB APOBEC3F APOBEC3G APOBR APOL2 APOM AQP3 AQP4 AR ARC ARGFX ARHGAP23 ARHGAP24 ARHGAP28 ARHGAP30 ARHGAP40 ARHGAP42 ARHGEF19 ARHGEF40 ARHGEF6 ARL4C ARMC3 ARRDC2 ARRDC3 ARSI ARSJ ART3 ARX ASB12 ASB13 ASCL1 ASCL5 ASGR1 ASIC1 ASIC3 ASNS ASPA ASPN ASRGL1 ASTN1 ATAD3B ATG3 ATG9B ATL1 ATOH1 ATP12A ATP1A2 ATP1A4 ATP1B2 ATP2B2 ATP6V0A4 ATP6V0D2 ATP6V1B1 ATP8A1 ATP8B1 ATXN1 AXDND1 AXL AZIN2 B3GALT1 B3GALT5 B3GAT1 B4GALNT2 BAALC BARHL2 BCAN BCAT2 BCHE BCL2 BCL3 BEGAIN BEST2 BEX1 BEX3 BEX5 BHLHA15 BHLHA9 BHLHE23 BHLHE41 BHMT BID BIN2 BLVRA BMERB1 BMF BMI1 BRDT BRINP1 BRINP2 BRSK1 BSND BTBD17 BTBD18 BTG2 BTK BTLA BTN3A1 BTN3A2 C10orf95 C11orf87 C11orf96 C14orf132 C16orf89 C19orf67 C1QTNF1 C1QTNF9 C1orf116 C1orf21 C1orf226 C1orf54 C1orf94 C2 C20orf96 C22orf15 C2CD4C C3 C5AR1 C8orf58 CA10 CA11 CA12 CA13 CA14 CA2 CA3 CA4 CA7 CACNA1A CACNA1D CACNA1E CACNB1 CACNG4 CADM1 CADM2 CADM3 CADM4 CADPS2 CALB2 CALCB CALCR CALN1 CAMK1G CAMK4 CAMP CAPN11 CAPN13 CARD18 CASP10 CASP8 CAST CAT CATSPERG CATSPERT CAV1 CAV2 CAVIN2 CBFA2T2 CBX4 CBX8 CCBE1 CCDC116 CCDC141 CCDC148 CCDC160 CCDC163 CCDC167 CCDC177 CCDC180 CCDC181 CCDC184 CCDC190 CCDC74A CCDC9B CCKBR CCL5 CCN1 CCN5 CCNA1 CCNB3 CCNE2 CCNJL CCNO CCR10 CCR8 CD177 CD22 CD24 CD247 CD300A CD300LB CD4 CD40 CD48 CD52 CD53 CD7 CD70 CD74 CD80 CDA CDC14B CDC42EP3 CDH15 CDH2 CDH4 CDH5 CDH7 CDK14 CDK5R2 CDKL4 CDX1 CEACAM6 CEACAM7 CEBPA CEBPD CENPA CEP68 CERCAM CERS6 CFAP210 CFAP300 CFAP69 CFAP74 CFAP90 CFAP92 CFD CFLAR CHCHD2 CHI3L2 CHRDL1 CHRM5 CHST13 CHST2 CHST9 CHSY3 CIDEC CIMAP1D CIZ1 CKM CLCN4 CLDN1 CLDN11 CLDN19 CLDN3 CLDN4 CLEC1A CLEC2L CLEC4G CLEC7A CLEC9A CLIC2 CLIP1 CLIP3 CLIP4 CLVS2 CLYBL CMKLR1 CMYA5 CNIH3 CNKSR2 CNN1 CNN2 CNNM1 CNR2 CNTN1 CNTN2 CNTNAP1 CNTNAP3C CNTNAP5 COL10A1 COL13A1 COL18A1 COL20A1 COL22A1 COL28A1 COL2A1 COL3A1 COL4A1 COL4A2 COL4A5 COL4A6 COL8A1 COL8A2 COL9A1 COLGALT2 COMMD3 COPZ2 CORO2B COX6B2 CPAMD8 CPEB2 CPNE4 CPT1C CPZ CR1L CRABP1 CRB2 CREBL2 CREG1 CRIP1 CRLF1 CRYBA2 CRYBA4 CRYBG3 CSAG1 CSDC2 CSMD1 CSMD2 CSNK1A1L CSPG5 CT45A10 CTNNA2 CTNND2 CTSB CTSS CTTNBP2 CX3CL1 CXCL3 CXCL5 CXCL6 CYB5A CYBRD1 CYP26A1 CYP26B1 CYP2A13 CYP2B6 CYP2E1 CYP2F1 CYP2J2 CYP2U1 CYP4F22 CYP4X1 CYRIA CYTL1 CYYR1 DACH2 DACT2 DAZL DBNDD2 DCAF12L1 DCAF4L2 DCC DCDC2 DCHS2 DCLK1 DCPH1 DDAH1 DDC DDIT3 DDN DDX3Y DDX4 DDX53 DEFB123 DEFB124 DENND1A DEPP1 DEPTOR DES DGKB DGKI DGKK DHCR24 DHRS2 DIRAS3 DISP2 DIXDC1 DKK3 DLEU7 DLG2 DLG4 DLGAP1 DLGAP2 DLK1 DLL4 DLX3 DLX4 DMBX1 DMKN DMRT2 DMRT3 DMRTA1 DNAH3 DNAH5 DNAH8 DNAH9 DNAJC12 DNAJC15 DNALI1 DNASE1L2 DNER DNM3 DNMT3L DOCK2 DOCK5 DOK5 DOK7 DPEP3 DPF3 DPP4 DPPA3 DPPA5 DPYSL2 DPYSL4 DPYSL5 DQX1 DRC5 DRD2 DSC3 DSCAML1 DSG3 DTNA DTX1 DUSP2 DUSP26 DUSP4 DUSP5 DUSP6 DUSP9 DUXB DYRK3 E2F2 EBF2 EBF3 EBI3 ECHDC2 ECRG4 EDN1 EDNRB EEPD1 EFCAB6 EFHD1 EFHD2 EFR3B EGF EGFLAM EGR1 EHHADH EID1 EID3 EIF2AK2 ELAVL2 ELF3 ELFN1 ELFN2 ELN EMB EMILIN3 EMX1 EN1 ENC1 ENTPD8 ENTREP1 ENTREP2 EOGT EPDR1 EPHA1 EPHA2 EPHA6 EPHB6 EPN3 EPOP EPPK1 EPSTI1 ERAP1 ERBB2 ERBIN ERG ERVMER34-1 ERVW-1 ESAM ETNPPL ETV1 ETV2 ETV3L ETV4 ETV5 EVA1A EXOC3L1 EXOC3L2 EXPH5 EZHIP F13A1 F2 F2RL1 F3 F7 FADS1 FADS2 FAM107A FAM110C FAM111A FAM131B FAM131C FAM133A FAM13A FAM151A FAM167B FAM171B FAM184B FAM229B FAM3B FAM9C FAP FAR2 FAS FAT2 FAT3 FBLIM1 FBLN5 FBN2 FBN3 FBP1 FBRS FBXL13 FBXL8 FBXO2 FBXO36 FBXO6 FCGBP FCSK FEZ1 FEZ2 FEZF1 FGD5 FGF12 FGF16 FGF17 FGF19 FGF23 FGF4 FGFBP3 FGFR1 FGFR3 FGL1 FHIP2B FHL1 FHOD3 FIBIN FILIP1 FILIP1L FKBP10 FKBP9 FLG FLRT3 FLT1 FLT3 FMOD FN3K FNDC11 FNDC7 FOLR1 FOLR3 FOS FOXA2 FOXC1 FOXD3 FOXG1 FOXJ1 FOXL2NB FOXO1 FOXO4 FOXR1 FREM1 FREM2 FRK FRMD4A FRMD5 FRMPD3 FRRS1L FRZB FSD2 FSTL1 FUCA1 FUT9 FXYD2 FXYD4 FZD10 FZD2 FZD7 GAB2 GABRA2 GABRA3 GABRD GAD2 GADL1 GAGE2B GAL3ST1 GAL3ST3 GALNT13 GALNT16 GALNT6 GALNT9 GALR1 GALR2 GARIN1B GARIN5A GAS7 GASK1B GATA5 GATA6 GATM GBA3 GBP1 GBP6 GCA GCGR GCH1 GCM1 GCNT1 GCNT4 GDA GDAP1L1 GDF15 GDF3 GDF9 GDPD1 GDPD4 GFAP GFPT1 GFRA1 GFRA2 GGT5 GH2 GHRHR GIPC2 GJA10 GJA4 GJA5 GJC1 GJC3 GJD2 GJD3 GLB1L2 GLB1L3 GLI2 GLI3 GLP1R GLRA3 GLRX2 GLTP GLTPD2 GLYATL1 GNA14 GNE GNG11 GNG3 GOLGA7B GOLT1A GPAT2 GPAT3 GPC4 GPCPD1 GPM6A GPNMB GPR12 GPR132 GPR135 GPR143 GPR153 GPR161 GPR176 GPR20 GPR3 GPR37 GPR4 GPR78 GPR83 GPRC5A GPRIN2 GPRIN3 GPSM1 GPX2 GRAMD1B GRAMD1C GREB1L GREM2 GRHL1 GRHL2 GRIA4 GRID1 GRID2 GRIK3 GRIK5 GRIN2A GRIN2B GRM1 GRM3 GRM6 GRM8 GSAP GSG1 GSG1L GSR GSTA3 GTSF1 GUCY1A2 GULP1 GYG2 H1-4 H2BC15 H2BC18 H2BC6 H3-7 H3Y1 HABP4 HACD1 HAS1 HAS3 HAVCR1 HCAR1 HCLS1 HCN2 HCN4 HDGFL1 HECW1 HEPH HES1 HES2 HES4 HFE HGF HIC1 HIF3A HK1 HLA-DMA HLA-DMB HLA-DOA HLA-DRA HLA-F HMCN1 HMCN2 HMGA2 HMGCS1 HMSD HMX1 HNF4A HOMEZ HOPX HORMAD1 HOXA1 HOXB1 HOXB13 HOXB2 HOXB3 HOXB4 HOXB7 HOXB9 HOXC6 HOXC8 HOXD13 HOXD4 HOXD8 HOXD9 HPCAL4 HPGD HPGDS HRC HRH3 HRK HS3ST2 HS3ST3A1 HS3ST4 HS3ST6 HSBP1L1 HSD17B6 HSD17B8 HSF4 HSPA4L HSPA6 HSPB7 HSPB8 HTR1A HTR1B HTR6 HTR7 HUNK HYAL4 HYCC2 IAH1 ICAM3 ID3 IDI1 IDO1 IER3 IER5L IFI16 IFI27L2 IFI6 IFIT3 IGDCC3 IGDCC4 IGFBP4 IGFBPL1 IGLON5 IGSF21 IGSF5 IGSF9 IHO1 IKBKE IKZF1 IL17RD IL1RAPL2 IL20RA IL21R IL2RB IL32 IL34 IL6 IL6R IL6ST ILRUN INHA INHBB INHBE INKA1 INKA2 INPP4B INPP5D INSM1 INSYN1 INSYN2B IPMK IQCF1 IQCH IQSEC2 IQSEC3 IRAK3 IRS2 IRS4 ISL1 ITGA1 ITGA3 ITGA4 ITGAM ITGAX ITGB3 ITGB4 ITGB8 ITGBL1 ITIH5 ITPRID1 JAKMIP2 JAKMIP3 JAM2 JAML JARID2 JMJD1C JPH1 JPH4 KANK4 KASH5 KCNA1 KCNA2 KCNA4 KCNAB1 KCND2 KCND3 KCNE5 KCNH5 KCNJ10 KCNJ15 KCNJ6 KCNK17 KCNMA1 KCNMB1 KCNQ1 KCNT2 KCNV2 KCTD11 KCTD14 KCTD8 KDM4E KDM6B KDR KEL KHDC1L KHDC3L KHDRBS2 KIAA1217 KIAA1614 KIF1A KIF26B KLF11 KLF12 KLF17 KLF18 KLF2 KLF4 KLF5 KLF9 KLHDC10 KLHDC7A KLHDC8A KLHL30 KLHL35 KLHL4 KLK10 KLK2 KLK5 KLKB1 KLRD1 KLRG2 KNG1 KRT17 KRT18 L1TD1 L3MBTL4 LAG3 LAMA3 LAMB3 LAMP3 LANCL3 LARGE1 LASP1NB LAYN LBX2 LCK LCP1 LCTL LDHD LEF1 LEFTY2 LGALS4 LGR6 LHFPL2 LHFPL6 LHX3 LHX4 LILRB4 LIM2 LIMD2 LIN7A LINGO2 LIPA LIPG LIPH LMO1 LMO3 LNX1 LOC728392 LONRF2 LOX LPAR4 LPAR5 LPAR6 LPCAT2 LPIN1 LPL LPP LRAT LRATD1 LRFN2 LRFN5 LRG1 LRIG3 LRIT3 LRRC15 LRRC17 LRRC32 LRRC38 LRRC3B LRRC4 LRRC4C LRRC55 LRRC8C LRRIQ1 LRRIQ4 LTBP2 LTF LUZP4 LY6L LYPD6 LYST MACC1 MACIR MACROH2A1 MAEL MAFF MAG MAGEA12 MAGEA3 MAGEA6 MAGEB17 MAGEB2 MAGEB3 MAGI1 MAGI2 MAJIN MAMDC2 MAML3 MAOA MAP2 MAP3K5 MAP3K6 MAP6 MAP7 MAPK4 MARCHF4 MAT1A MATN4 MB MB21D2 MCC MCIDAS MCOLN2 MDFIC MED12 MEI1 MEIOB MEIOSIN MEIS1 MEIS2 MELTF MEX3A MEX3B MFAP2 MFAP3L MFAP5 MFGE8 MFNG MFSD2A MGAM MGAT4A MGAT4C MGLL MGST1 MID1 MINAR1 MIPOL1 MIXL1 MLLT11 MLLT3 MLLT6 MLN MLPH MME MMP14 MMP16 MMP25 MMP9 MNX1 MOB3C MOBP MOGAT3 MORC4 MOV10L1 MPC1L MRGPRF MRO MROH5 MS4A15 MSI1 MSLN MSRB3 MT1A MT1E MT1G MT1H MT1M MTHFD2L MTMR7 MTUS1 MTUS2 MUC4 MUC5B MVD MX1 MXRA5 MYB MYBPC2 MYBPC3 MYBPHL MYC MYH13 MYH15 MYH2 MYH7B MYL3 MYL7 MYL9 MYLIP MYO18B MYO1G MYO5B MYRFL NAA11 NAALADL1 NAB1 NANOGNB NAP1L3 NAT2 NATD1 NAV3 NBEA NBEAL1 NBPF9 NCAN NCEH1 NCF2 NDRG2 NDST3 NEBL NECAB1 NECTIN3 NECTIN4 NEFH NEFL NEGR1 NEK5 NELL2 NETO1 NEUROG1 NF2 NFASC NFIA NFKB2 NGEF NHSL2 NKAIN1 NKAIN3 NKG7 NKX2-5 NKX3-2 NKX6-3 NLGN3 NLGN4X NLRC4 NMB NME4 NME7 NMUR1 NOBOX NODAL NOL3 NOL4 NOS1 NOS1AP NOTCH2 NOTCH4 NOVA1 NOVA2 NOXA1 NPAS4 NPPB NPR1 NPR3 NPSR1 NPY1R NPY5R NR1I2 NRBP2 NRCAM NRG1 NRGN NRK NRXN1 NSG1 NSMAF NTF4 NTM NTN1 NTNG1 NTS NTSR1 NUPR1 NUPR2 NXPE3 NXPH2 NXPH3 OAS1 OAZ2 OBSL1 OCIAD2 OCSTAMP ODAD1 ODAD2 OGN OLAH OLFM1 OLFML2B OLIG3 OLR1 ONECUT1 OPCML OPHN1 OPTC OR2H2 OR52A1 ORAI2 ORAI3 OSR1 OSR2 OTOG OTUD6A OTUD7A OVCH2 OXSM P2RX5 P2RY1 P2RY2 P3H2 P4HA3 PABPC5 PADI2 PAK3 PAK5 PALM2AKAP2 PAM PAQR5 PAQR8 PAQR9 PARD6A PAX5 PAX8 PBX4 PCDH10 PCDH11X PCDHA10 PCDHA11 PCDHA12 PCDHA2 PCDHA4 PCDHA9 PCDHAC1 PCDHAC2 PCDHB10 PCDHB2 PCDHGA12 PCDHGA2 PCDHGA4 PCDHGA5 PCDHGB7 PCDHGC4 PCED1B PCLAF PCNX2 PCSK1 PCSK2 PCSK9 PCYT1B PDCD1 PDCL2 PDE1A PDE1C PDE2A PDE3A PDE3B PDE4B PDE9A PDGFB PDGFD PDGFRB PDYN PDZD4 PEA15 PEAK1 PEG3 PELI2 PF4 PGAP1 PGAP4 PGF PHC1 PHC2 PHKA1 PHKG1 PHLDA1 PHLDA2 PHLDB2 PHOSPHO1 PHOX2A PHYHIP PIANP PIEZO2 PIGZ PINK1 PIP4P2 PIP5K1B PIPOX PITPNM2 PITX1 PITX2 PIWIL1 PKD1L1 PKDCC PKHD1 PKIA PKLR PKNOX2 PKP1 PLA2G3 PLA2G4C PLA2G4F PLA2G7 PLAC8 PLAC9 PLAT PLB1 PLBD1 PLCB4 PLCD1 PLCH1 PLCL2 PLD5 PLD6 PLEKHA6 PLEKHD1 PLEKHG1 PLEKHG3 PLEKHO1 PLIN2 PLLP PLPP3 PLPPR4 PLPPR5 PLS1 PLSCR2 PLSCR4 PLXNA2 PLXND1 PMEL PNCK PNLDC1 PNMA2 PNMA3 PNMA5 PNMA6A PNMA6F PNMT PNPLA5 PNPO PODXL POF1B POLH POMC POSTN POU3F3 POU6F1 PPARG PPARGC1A PPFIA2 PPFIBP1 PPFIBP2 PPM1L PPP1R17 PPP1R1B PPP1R2C PPP2R2B PPP4R4 PRAM1 PRAME PRAMEF12 PRAMEF19 PRAMEF2 PRAMEF20 PRAP1 PRDM1 PRDM13 PRDM5 PRELP PREX2 PRF1 PRICKLE1 PRKAA2 PRKACB PRKAR1B PRKAR2B PRKCA PRKCB PRKCG PRKD1 PRKG1 PRLHR PROKR1 PROKR2 PRR13 PRR20G PRR23A PRR23B PRR23C PRR23E PRR36 PRRX1 PRSS12 PRSS23 PRSS41 PSTPIP2 PTAFR PTGER2 PTGIS PTH1R PTH2 PTN PTPN13 PTPN5 PTPRB PTPRD PTPRE PTPRG PTPRT PTPRU PTPRZ1 PURG PVALB PVR PWWP3B PXDC1 PXDNL PYDC1 PYGB QRFPR RAB17 RAB31 RAB33A RAB34 RAB3C RAB9B RABGAP1L RAI14 RAMP2 RAMP3 RAPGEF3 RAPGEF5 RAPGEFL1 RARB RARG RARRES2 RASAL1 RASAL3 RASD1 RASD2 RASGRF2 RASL10A RASL10B RASL11B RASL12 RASSF10 RASSF5 RASSF9 RAVER2 RB1 RBBP9 RBFOX3 RBMXL2 RBPJL RCAN2 RCBTB1 RCOR2 RCSD1 REDIC1 REEP1 REEP2 REEP6 RELL1 REM1 RESF1 REST RFPL4A RFX8 RGCC RGN RGPD1 RGPD8 RGS10 RGS11 RGS17 RGS5 RGS6 RGS7BP RHBDL3 RHOBTB1 RHOBTB3 RHOH RHOXF1 RHOXF2 RHOXF2B RIGI RIMKLA RIMS1 RIN2 RIPOR2 RIPOR3 RIPPLY3 RIT2 RMND1 ROPN1B ROR1 RORB RORC RRAD RRAS RSPH4A RSPO4 RTKN2 RTL1 RTL5 RTL6 RTN1 RTN4R RTN4RL1 RTN4RL2 RTP3 RUBCNL RUNX1 S100A14 S100A4 S100P SAA1 SACK1E SACK1F SAGE1 SALL1 SALL2 SAMD11 SAMD3 SAMD4A SAMD5 SAMHD1 SAMSN1 SARM1 SATB1 SBK2 SC5D SCAPER SCARA5 SCARF1 SCD5 SCG3 SCG5 SCGB1D2 SCN2A SCN4A SCN4B SCN9A SCRT1 SCUBE2 SDC1 SDC2 SDCBP2 SDR42E1 SDSL SEC14L2 SEC14L6 SEL1L3 SELENOP SEMA3A SEMA3C SEMA3G SEMA4A SEMA5A SEMA5B SEMA6B SEMG1 SEPHS1 SEPHS2 SEPTIN12 SEPTIN14 SEPTIN6 SERF1A SERINC2 SERTAD4 SERTM1 SERTM2 SESN2 SEZ6 SGCG SGIP1 SGK1 SH3GL2 SH3GL3 SH3TC1 SH3TC2 SHANK2 SHC2 SHC3 SHCBP1L SHE SHF SHFL SHH SHISA2 SHISA3 SHISA6 SHISA8 SHISA9 SHISAL1 SHOC1 SHPK SHROOM4 SIAE SIAH2 SIGLEC10 SIGLEC11 SIK1 SIM2 SIT1 SIX2 SKIDA1 SLA SLC12A1 SLC12A3 SLC12A8 SLC13A3 SLC13A4 SLC13A5 SLC15A3 SLC16A10 SLC16A14 SLC16A6 SLC16A7 SLC17A7 SLC17A9 SLC18A2 SLC1A1 SLC1A2 SLC1A6 SLC22A17 SLC22A2 SLC22A23 SLC22A3 SLC23A2 SLC24A2 SLC24A3 SLC25A16 SLC25A21 SLC25A27 SLC25A53 SLC27A2 SLC27A6 SLC28A3 SLC2A12 SLC2A3 SLC2A5 SLC2A6 SLC30A2 SLC30A3 SLC30A8 SLC34A2 SLC35D3 SLC35F6 SLC36A2 SLC36A4 SLC38A4 SLC38A5 SLC38A6 SLC39A4 SLC40A1 SLC44A4 SLC45A1 SLC47A1 SLC4A1 SLC52A1 SLC5A5 SLC60A2 SLC66A2 SLC66A3 SLC67A1 SLC6A15 SLC6A20 SLC6A3 SLC7A14 SLC7A3 SLC7A7 SLC7A8 SLC8A3 SLC8B1 SLC9A3 SLC9A5 SLC9A9 SLCO3A1 SLCO4A1 SLFN11 SLFN12 SLFN13 SLFN5 SLITRK2 SLITRK3 SLITRK4 SLPI SMARCA1 SMARCA2 SMC1B SMIM10 SMIM10L2A SMIM24 SMIM43 SMPDL3A SMPDL3B SMS SNCA SNCB SNPH SNTB1 SNTG2 SNX1 SOAT1 SOAT2 SOCS3 SOHLH2 SORBS2 SORCS1 SORCS3 SORL1 SOWAHA SOX11 SOX18 SOX3 SOX30 SP110 SP5 SP8 SPATA16 SPATA18 SPATA22 SPATC1L SPATS2L SPDYC SPDYE5 SPESP1 SPHK1 SPHK2 SPIB SPIC SPIN2A SPINK2 SPMAP2 SPN SPOCK1 SPOCK3 SPRED1 SPRED3 SPRY4 SPSB4 SPTSSB SPX SPZ1 SRCIN1 SRMS SRRM4 SSC4D SSTR2 SSX3 ST6GAL2 ST6GALNAC1 ST7 ST8SIA3 ST8SIA4 ST8SIA6 STAC STAG3 STAMBPL1 STARD8 STC1 STEAP1 STEAP2 STK31 STKLD1 STUM STX1B STXBP6 SULT1A1 SULT1C2 SULT4A1 SUN3 SUSD2 SV2A SV2B SV2C SVEP1 SYCE1 SYCP2 SYCP3 SYK SYN1 SYNC SYNDIG1 SYNDIG1L SYNE3 SYNE4 SYNGAP1 SYNGR1 SYNGR4 SYP SYT1 SYT10 SYT11 SYT16 SYT3 SYT4 SYT9 SYTL2 SYTL4 SYTL5 TAC3 TACR1 TACR3 TACSTD2 TAF13 TAF1L TAF7L TAFA2 TAFA4 TAGLN TAGLN3 TAP2 TAPBP TBC1D23 TBC1D4 TBC1D9 TBCD TBPL2 TBX1 TBX10 TBX15 TBX18 TBX2 TBX20 TBX22 TBX3 TCEA3 TCEAL2 TCEAL3 TCEAL5 TCEAL7 TCF4 TCF7L1 TCF7L2 TDRD10 TDRD12 TDRD6 TDRD9 TEAD3 TEC TEK TENM1 TEX11 TEX13B TEX15 TEX35 TF TFAP2A TFAP2B TFAP2E TFCP2L1 TFEB TGFA TGFB3 TGFBR3 TGIF2 THSD7B THY1 TIE1 TIMP4 TINAGL1 TINCR TKTL1 TLCD3B TLCD4 TLR3 TLR5 TLX1 TLX2 TM4SF18 TM6SF2 TM7SF2 TMC1 TMC5 TMC7 TMEM121 TMEM123 TMEM130 TMEM132B TMEM132C TMEM132D TMEM144 TMEM150C TMEM151A TMEM151B TMEM154 TMEM163 TMEM169 TMEM170B TMEM178A TMEM178B TMEM179 TMEM198 TMEM200A TMEM216 TMEM221 TMEM229A TMEM229B TMEM232 TMEM26 TMEM266 TMEM271 TMEM31 TMEM45A TMEM45B TMEM47 TMEM52B TMEM59L TMEM62 TMEM74 TMEM91 TMEM92 TMEM97 TMEM98 TMOD1 TMOD2 TMPRSS4 TMSB15A TMT1A TMX4 TNFAIP3 TNFRSF10A TNFRSF10D TNFRSF11A TNFSF11 TNFSF9 TNIK TNMD TNN TNNC1 TNNT2 TNRC18 TOR4A TOX3 TP53I11 TP53I3 TPH2 TPM1 TPPP TPRX1 TPTE TRADD TRAF5 TRANK1 TRDN TRERF1 TRH TRIB2 TRIB3 TRIL TRIM21 TRIM26 TRIM29 TRIM31 TRIM38 TRIM4 TRIM43 TRIM43B TRIM46 TRIM49 TRIM49B TRIM49C TRIM54 TRIM60 TRIM61 TRIM9 TSHZ1 TSKS TSLP TSPAN11 TSPAN12 TSPAN15 TSPAN17 TSPAN2 TSPAN7 TSPOAP1 TTBK1 TTC39C TTC9 TTLL7 TUBA1A TUBA3D TUBA3E TUBA4A TUBB4A TULP1 TULP2 TUNAR TWIST1 TXK UACA UAP1L1 UBASH3B UBE2J1 UBE2L6 UBE2QL1 UBE2U UBXN10 UCHL1 UCMA UGT3A1 UGT3A2 UGT8 ULBP1 ULBP2 UNC13A UNC5D UNC79 UNC93A UPK3B UPP1 USH2A USP3 USP44 USP6 UTS2R VASN VAT1L VCAM1 VCX VCX2 VCX3A VCX3B VDR VEGFD VENTX VEPH1 VGLL3 VIPR1 VIPR2 VPREB3 VPS37B VRTN VSIG1 VSIG2 VSNL1 VSTM1 VSTM2L VSX2 VWA2 VWA5B1 VWCE VWF WARS1 WASF1 WDR17 WDR35 WDR47 WDR86 WDR87 WDR97 WFDC1 WFDC2 WFIKKN1 WIF1 WLS WNT10B WNT11 WNT3 WNT5B WNT6 WNT8A WNT9A WSCD2 WWC1 WWC3 XKR5 XKR7 XYLT1 YIPF4 YPEL2 ZAN ZAP70 ZBTB10 ZBTB12 ZCCHC12 ZCCHC18 ZCCHC3 ZDHHC11B ZDHHC2 ZDHHC22 ZDHHC23 ZEB2 ZFHX3 ZFP3 ZFP92 ZFYVE28 ZHX2 ZIC2 ZIC5 ZMAT4 ZNF208 ZNF219 ZNF229 ZNF257 ZNF280A ZNF296 ZNF385A ZNF385B ZNF429 ZNF432 ZNF44 ZNF441 ZNF454 ZNF467 ZNF471 ZNF483 ZNF486 ZNF492 ZNF502 ZNF503 ZNF506 ZNF521 ZNF534 ZNF540 ZNF556 ZNF560 ZNF568 ZNF572 ZNF585A ZNF585B ZNF595 ZNF600 ZNF626 ZNF629 ZNF662 ZNF667 ZNF675 ZNF676 ZNF677 ZNF679 ZNF680 ZNF681 ZNF703 ZNF716 ZNF717 ZNF723 ZNF726 ZNF727 ZNF728 ZNF729 ZNF732 ZNF735 ZNF736 ZNF737 ZNF750 ZNF75D ZNF775 ZNF823 ZNF829 ZNF835 ZNF85 ZNF850 ZNF853 ZNF875 ZNF98 ZNF99 ZSCAN1 ZSCAN2 ZSCAN4 ZSWIM4 ZYG11A

Column: mmc7.xlsx-KLF4_HENSM-Genes_n_2172
Caption: not directly bound by OCT4 or SOX2 (e.g., KLF4, DPPA3, NODAL, HORMAD1; Figure 6G; **Table S6**)  Table S6. Gene targets and sample statistics of ChIP-seq experiments of KLF4, KLF17, TFAP2C, SOX2, OCT4, NANOG in HENSM and primed conditions, related to Figure 6
Genes (1505): A2ML1 AADACL4 ABCC2 ABHD12B ABI1 ACADVL ACLY ACOT12 ACOT6 ACOT7 ACOT8 ACSM6 ACTA1 ACTN2 ACTN4 ACTR3B ADAMTS13 ADAMTS17 ADAMTS6 ADAMTSL1 ADCY9 ADGRA3 ADGRF3 ADGRL2 ADNP ADORA1 ADSS2 AFF3 AFF4 AGA AGRN AGTPBP1 AGTR1 AHCYL2 AHNAK AIF1L AJAP1 AJUBA AKAP13 AKAP7 AKAP8L AKIRIN2 AKTIP ALDH1B1 ALDH1L1 ALG10 ALG10B ALPP ALX4 AMD1 AMN AMOTL2 AMPD3 ANAPC4 ANG ANK1 ANK2 ANKDD1B ANKRD30BL ANKRD55 ANKRD7 ANKUB1 ANOS1 ANXA8 ANXA8L1 AOPEP AP1AR AP2A1 AP2M1 AP5Z1 APBB2 APOF AQP7 AR ARG1 ARHGAP15 ARHGAP18 ARHGAP24 ARHGAP8 ARHGEF10L ARHGEF17 ARHGEF35 ARHGEF4 ARHGEF5 ARL14EP ARL6IP1 ARPC5 ARRB1 ARRDC2 ARRDC5 ART1 ARX ASAP1 ASB12 ASB5 ASMTL ATF1 ATF5 ATF7IP ATG10 ATM ATP11B ATP1A3 ATP2A3 ATP5MF ATP6V1B1 ATXN7 AVPI1 B3GNT7 B4GALNT3 BABAM1 BABAM2 BAMBI BANK1 BAZ2A BBS10 BCAM BCAS4 BCKDHB BCL9 BICD1 BIN2 BIRC2 BIRC3 BMP2K BOD1L2 BORCS6 BPHL BPIFA2 BRD3 BRF1 BRINP1 BTBD3 BTLA BUB1 C11orf21 C11orf58 C11orf87 C13orf42 C14orf132 C16orf86 C17orf58 C19orf33 C19orf67 C1orf105 C1orf87 C3orf49 C4orf51 C5orf46 C6orf52 C7orf25 C8orf58 CA4 CA5B CACHD1 CACNA2D2 CACNB2 CALB1 CALD1 CALN1 CAMK1G CAMKK2 CAPN2 CARTPT CASP8 CAV2 CBR4 CBX7 CCDC141 CCDC152 CCDC169 CCDC28A CCDC80 CCL2 CCL25 CCN1 CCN2 CCND1 CCSER1 CCT8L2 CD200 CD38 CD53 CD70 CD82 CD99L2 CDCA7 CDH13 CDH2 CDH4 CDH5 CDH6 CDIN1 CDK6 CDKL2 CDKL3 CDKL4 CDKN3 CEBPA CEBPD CEBPZ CEBPZOS CEP112 CEP20 CEP63 CEP85L CERS4 CES5A CFAP300 CFAP46 CFAP70 CFAP92 CGNL1 CHCHD4 CHD6 CHFR CHLSN CHMP1B CHMP6 CHRM3 CHST14 CHURC1 CINP CITED2 CKMT2 CLCN4 CLCN5 CLDN19 CLEC16A CLEC18B CLINT1 CLPTM1L CMIP CMKLR1 CMKLR2 CNBD2 CNDP2 CNGB3 CNKSR1 CNKSR2 CNN3 CNNM1 CNTN2 CNTNAP3 COBL COG3 COL18A1 COL24A1 COL9A3 COLGALT1 COQ2 CORO1C COX6C CP CPA6 CPLANE1 CPNE8 CPO CPPED1 CREB3L2 CREB5 CRTAP CRYBA4 CSAD CSE1L CSF2RA CSHL1 CSMD1 CSMD3 CSNK2A3 CST5 CSTF2T CTAG1A CTAGE15 CTBP2 CTDSP2 CTNNA2 CTNNB1 CTNND1 CTSO CTTNBP2NL CUL1 CUX1 CXCL14 CXXC4 CXorf38 CYP26B1 CYP27C1 CYREN CYRIA CYTH3 DAB2IP DAG1 DAGLB DAO DAPK1 DCAF4L1 DCAF4L2 DCLK1 DCPS DCST2 DCSTAMP DCTD DCTN6 DDX18 DDX19A DDX23 DEFB107B DEFB109B DEFB115 DEFB4B DEGS1 DEK DENND1B DET1 DEUP1 DGKH DGLUCY DHFR2 DHX36 DIABLO DIXDC1 DLC1 DLEC1 DLG2 DLGAP3 DLL3 DLX2 DLX4 DMD DMRT2 DNAH10 DNAH5 DNAJB12 DNAJB5 DNER DOCK10 DOT1L DPM1 DPP10 DPPA2 DPPA3 DPY19L4 DSCAM DSEL DSP DTWD1 DUSP16 DUSP23 DUSP4 DUX4 DYNC1H1 EAPP EDA2R EDARADD EDIL3 EEF1A1 EEF1E1 EFNA1 EFNA5 EFNB1 EFR3A EHBP1 EIF2B2 EIF3E EIF4E EIF4H ELF3 ELOA ELOVL5 ELOVL7 EMB EMILIN3 EML6 EMP3 ENAH ENO1 ENPEP ENPP6 ENSA EPB41L5 EPC2 EPHA2 EPHA3 EPHA5 EPHA7 EPS15L1 ERBIN ERCC2 ERCC6L ERVH48-1 ESRP2 ESRRG ETAA1 ETFBKMT ETV3L ETV4 EXT1 F3 FA2H FAAH2 FABP2 FAM107A FAM114A2 FAM131B FAM133A FAM177A1 FAM186B FAM20A FAM222B FAM241A FAM25C FAM90A7 FASLG FAT2 FBP1 FBXL17 FBXO32 FBXO4 FBXO7 FBXW10B FBXW11 FERRY3 FEZ2 FGD1 FGF1 FGF2 FGF7 FGFR2 FGFR3 FHOD1 FIBIN FLNA FLRT1 FLVCR2 FOLR1 FOXA1 FOXD4L5 FOXI3 FOXK1 FOXK2 FOXN2 FRAT2 FRG2 FRG2B FRMD3 FRMD4A FRMPD4 FRY FSTL4 FTCDNL1 FXYD2 FXYD5 FYB2 FZD4 FZD5 G6PC1 GAB2 GADD45B GADD45G GAL GALNT11 GALNT13 GALNT3 GALNT7 GAN GAP43 GARIN1A GAS2L1 GAS7 GATAD2A GBE1 GCNT2 GCOM1 GCSAM GDF6 GDPD1 GFPT1 GFPT2 GGA3 GGH GIMAP7 GINS1 GIPC1 GJA1 GLIS2 GLMN GLRX2 GMDS GML GMPR GNA14 GNAL GNB1 GNB1L GNG10 GOLGA8K GPAT3 GPD2 GPR19 GPT2 GPX1 GPX8 GRAP GRAPL GRB14 GREB1L GRHL2 GRIA1 GRIA3 GRID2 GRIP1 GRN GRSF1 GRXCR1 GSDME GSE1 GSG1 GSTA3 GTF3A GTF3C2 GTPBP2 GUCA1B GUCY2C HAAO HAPSTR1 HDAC2 HDLBP HECTD1 HELZ HEPH HEXIM2 HFM1 HGSNAT HHLA1 HIC2 HIF3A HK1 HMCN1 HMGA1 HMGA2 HMOX1 HNRNPA3 HNRNPL HPF1 HS3ST2 HS3ST5 HS6ST1 HSFY2 HSPA4L HSPBAP1 HTR2C HTR7 HYCC1 ICE1 ICOS IER2 IER3IP1 IFFO2 IFNE IFT56 IFT88 IGF2BP1 IGFBP7 IGSF23 IKZF2 IL15 IL34 IL7 INIP INPP5A INPP5F INSYN2B IQCF1 IQCF6 IQCJ-SCHIP1 IQGAP2 IQGAP3 IRAK1BP1 IREB2 IRF2BP2 IRX1 ITGAE ITGAL ITGAM ITIH5 IZUMO3 JDP2 JMJD1C JPH2 JRKL JUP KANK3 KAT14 KCMF1 KCNB1 KCND3 KCNG1 KCNJ3 KCNMA1 KCNRG KCNS2 KCTD11 KCTD3 KDM2B KDM4A KHDRBS3 KIF13A KIF20A KIF26A KIF2B KIF5B KIRREL1 KLC2 KLF11 KLF12 KLF4 KLF5 KLF9 KLHL18 KLHL4 KLRB1 KLRD1 KLRG2 KPNA2 KRT15 KRTCAP3 L1TD1 LAMA2 LAMA5 LAMC1 LAMC2 LARGE1 LASP1NB LATS2 LCLAT1 LCOR LDB2 LDLRAD1 LDLRAD4 LGR4 LHFPL1 LHFPL6 LHX4 LIF LIMCH1 LIMD1 LIN28A LIPH LMNB1 LMOD1 LMX1A LMX1B LPCAT3 LRATD2 LRBA LRCH1 LRFN5 LRIG3 LRP1 LRP6 LRRC15 LRRC37A2 LRRC70 LRTM1 LUZP2 LVRN LYRM9 LYZL1 MAB21L2 MAD1L1 MAGEB10 MAGEB16 MAGEC1 MAGEE1 MAGI3 MAMDC2 MANF MAP1LC3C MAP2 MAP3K7 MAPK15 MARK1 MBL2 MBP MCL1 MCTP1 MDFIC MDGA2 MDH1 MDM4 ME1 MED13L MED18 MEF2D MEI4 MEIS3 MELK MESD METTL4 MGAT4C MGLL MGMT MICB MICU2 MINDY3 MKI67 MKRN1 MLN MMADHC MMP16 MMP17 MMP20 MMP23B MMP24OS MN1 MNMIP1 MOG MORN4 MPHOSPH10 MPHOSPH6 MRC2 MRGPRX1 MRPL20 MRPL45 MRPS27 MRS2 MRTFA MSANTD4 MT1E MT1HL1 MTA3 MTCL1 MTG2 MTHFS MTMR3 MTSS2 MTTP MX1 MYCL MYH13 MYL10 MYL12A MYL7 MYO1B MYO1D MYO1F MYO5B MYO5C MYOF MYOT MYRFL NAA35 NAGK NAP1L3 NBEA NBPF14 NBPF15 NBPF20 NBPF3 NBPF6 NCF1 NCK2 NCOA2 NCOA3 NCOR2 NDRG1 NDST3 NDUFAB1 NEK1 NEXN NFE2L3 NFKB2 NFKBIA NFKBIZ NFRKB NFYC NHSL2 NHSL3 NIBAN2 NINJ2 NKAIN1 NKX1-2 NLRP10 NLRP12 NMBR NMNAT2 NMNAT3 NMT2 NODAL NOP53 NOTCH2 NPAS4 NPEPPS NPFFR2 NPIPB11 NPIPB13 NPIPB4 NPIPB5 NPIPB9 NPSR1 NPVF NPY NR4A1 NR4A3 NRBF2 NRBP2 NRCAM NRG1 NRG4 NRM NRN1 NRXN3 NSD1 NSFL1C NT5C2 NT5DC1 NTF3 NTN4 NTS NUAK1 NUAK2 NUDT12 NUP205 NUP35 NUP93 NVL NXN NXPH2 OC90 OGDH OLFML3 ONECUT1 ONECUT2 OPCML OPTC OR10A6 OR10C1 OR10K2 OR11H1 OR11H2 OR1J4 OR2A42 OR2Z1 OR56B4 OR5K3 OR5M8 OR6C3 OR9K2 ORMDL2 OSBP OSTF1 OTOL1 OTP OTUD1 P4HA1 PAAF1 PABPC5 PACRG PACS2 PACSIN2 PAK4 PALD1 PAOX PAPSS2 PAQR4 PARD3 PARD3B PARD6B PARK7 PARP11 PARP16 PARP4 PARVB PASD1 PBX4 PCARE PCDH11X PCGF3 PCLO PCSK9 PDCD1LG2 PDCD2 PDE11A PDE4DIP PDGFA PDGFC PDHA1 PDHB PDLIM2 PDPK1 PDPR PDS5A PEPD PER1 PFKFB3 PGM2 PHF20 PHF21B PHLDB1 PHLPP1 PIAS1 PIK3AP1 PIK3C2A PIK3C2G PIK3CB PIK3CG PIM1 PIN4 PINK1 PIPOX PITPNM2 PIWIL4 PKIB PKP2 PKP4 PLAAT4 PLBD2 PLCB4 PLCG2 PLCL2 PLCXD1 PLEKHG3 PLEKHG4B PLEKHG7 PLEKHM2 PLIN3 PLOD2 PLPP1 PLPP7 PLPPR1 PLPPR3 PLS3 PLXDC2 PNISR PNOC POC1A PODXL POLD1 POLR2D POM121 POMT2 POMZP3 POU2F1 POU5F1B PPARD PPARGC1A PPIAL4F PPIC PPM1B PPP1R14C PPP1R15A PPP1R21 PPP1R2B PPP1R2C PPP2R3A PPP2R3B PPP2R5A PPTC7 PRAG1 PRAMEF6 PRB2 PRDX1 PREX1 PRKAA1 PRKACB PRKCB PRKCI PRODH PROK2 PROS1 PRPH PRPS1 PRR16 PRR23D1 PRR5L PRRC2B PRSS12 PRSS38 PSD3 PSEN2 PSMB4 PSMB9 PTAR1 PTBP1 PTBP3 PTCH1 PTGR3 PTPMT1 PTPN1 PTPN14 PTPRD PTPRQ PTPRU PUF60 PUM1 PURG PWP1 PWWP2B PXN PYDC2 PZP QKI RAB11FIP2 RAB15 RAB20 RAB30 RAB32 RAB35 RAB3A RAB3B RAB5A RAD23B RAD54B RAD54L2 RAE1 RAI14 RALYL RANBP17 RANBP3L RAP1GAP2 RAPGEF2 RASAL2 RASEF RASGEF1A RASGRF2 RASL11B RASSF1 RASSF6 RBBP5 RBCK1 RBFOX2 RBM19 RBM20 RBMS1 RCBTB1 RCN3 RCOR1 REL RERE RESF1 REST RFK RFLNA RFPL4B RFX3 RGS2 RGS5 RHOC RHOU RHOXF2B RICTOR RIF1 RIN2 RIOK3 RIPOR3 RMP64 RNASE12 RND3 RNF217 ROBO1 ROBO2 ROR1 RORA RPE65 RPEL1 RPL31 RPRD2 RPRM RPS16 RPS24 RPS3 RPTOR RREB1 RSF1 RSPH9 RSPO2 RSPO3 RSRC2 RTP1 RUFY1 RUNX1 RUNX1T1 RUSC2 RUVBL1 RYBP S100A14 SAA1 SACK1B SACK1H SACM1L SAE1 SALL3 SAMD4A SASH1 SAXO6 SBF2 SCAMP4 SCAND1 SCGB3A2 SCN11A SDE2 SDF2L1 SDK1 SEC22B SEC23A SEC63 SELENOK SEMA3E SEMA6D SENP2 SENP5 SEPHS1 SEPHS2 SERINC1 SERINC5 SERPINE1 SERPINF1 SERTAD1 SERTM2 SESN3 SETD3 SETSIP SEZ6L SFSWAP SGK1 SGSM2 SH2D3A SH2D4A SH3BP4 SH3BP5 SH3GL1 SH3KBP1 SHC1 SHCBP1L SHISA9 SHLD2 SHOX SHROOM3 SIAH1 SIGLEC15 SINHCAF SIPA1L2 SIPA1L3 SKA2 SLC12A5 SLC14A1 SLC16A7 SLC16A8 SLC19A3 SLC20A2 SLC22A16 SLC24A2 SLC25A17 SLC25A25 SLC25A44 SLC25A52 SLC29A2 SLC2A1 SLC2A10 SLC2A14 SLC2A3 SLC35A1 SLC35A3 SLC35F3 SLC35F6 SLC36A1 SLC39A1 SLC39A10 SLC41A2 SLC44A1 SLC44A5 SLC45A3 SLC45A4 SLC47A2 SLC4A7 SLC4A8 SLC6A15 SLC6A6 SLC7A14 SLC7A5 SLC7A8 SLCO1B3 SLFN12 SLITRK1 SLITRK2 SLX4IP SMAD1 SMAD2 SMAD4 SMARCA1 SMARCA2 SMARCC2 SMCO4 SMIM10 SMIM30 SMLR1 SMN1 SMN2 SMOC2 SMPDL3A SMYD2 SMYD3 SNAP47 SNAPC3 SNCG SNRPC SNRPN SNX18 SNX27 SNX31 SNX9 SOBP SORCS1 SORL1 SORT1 SOWAHC SOX14 SOX5 SP7 SPAG7 SPATA6 SPATC1 SPATS1 SPDYE1 SPDYE5 SPDYE8 SPESP1 SPINT2 SPMIP3 SPOCK3 SPP1 SPPL2C SPRY2 SPRY3 SPSB4 SPTBN4 SPTLC1 SRC SRCIN1 SRRM3 SRSF5 SSBP3 SSTR1 ST3GAL1 ST3GAL4 ST3GAL5 ST6GAL1 ST8SIA4 STAM STAT2 STC1 STMN1 STMN2 STOM STPG4 STRA8 STRBP STUM STX2 STX7 SUCO SULF1 SULT2B1 SURF4 SUSD2 SUSD3 SVIL SYBU SYDE1 SYNE1 SYNPO SYT1 SYT17 TACC2 TAF1C TAFA2 TAGLN2 TANGO6 TBC1D14 TBC1D19 TBC1D23 TBC1D30 TBC1D3E TCEA1 TCP11 TEAD1 TEAD4 TECTA TENM2 TENT5B TET1 TET2 TEX13C TEX44 TFPI TGIF2LX THEMIS TIGD4 TIMM23 TIMP1 TINCR TJP1 TJP2 TLCD4 TLK2 TLR4 TLR5 TM4SF19 TMC7 TMCC1 TMCC3 TMEFF1 TMEFF2 TMEM114 TMEM160 TMEM161B TMEM17 TMEM192 TMEM200A TMEM200B TMEM222 TMEM263 TMEM38B TMEM64 TMPRSS11B TMPRSS11E TMSB4Y TMTC1 TMTC2 TNFAIP1 TNFSF18 TNIK TNK2 TNKS TNNT2 TNS1 TNS2 TNS3 TOX TP53TG3B TPBGL TPM1 TPO TPTE TRAF4 TRAF5 TRAK1 TRARG1 TRHDE TRIB1 TRIB2 TRIM2 TRIM25 TRIM29 TRIM37 TRIM48 TRIM49B TRIM64B TRIM71 TRIM72 TRIML1 TRIML2 TRIP6 TRMT44 TRNP1 TRPC6 TRPM3 TRPM6 TRPS1 TRUB2 TSACC TSLIG1 TSPAN18 TSPAN4 TSPYL5 TTBK2 TTC34 TTC36 TTC8 TTC9C TUBA3C TUBA8 TUBB2A TUBB3 TULP4 TUNAR TUT7 TXK TXLNG TXNL1 TXNRD1 TYK2 TYRO3 TYRP1 TYSND1 UACA UBASH3B UBE2C UBE2H UBE3A UBR1 UBR4 UGCG UGGT2 UGP2 UGT1A4 UNC13A UNC93A UQCRC2 UQCRH URI1 USE1 USP17L13 USP17L15 USP17L18 USP17L24 USP17L27 USP17L28 USP28 USP43 VAMP7 VASH2 VAV2 VCAN VCF1 VEPH1 VGLL4 VIPR2 VRK1 VRK2 WASF2 WASHC2C WDHD1 WDPCP WDR18 WDR5 WDR72 WIPF3 WNK1 WNT3 WNT7A WNT9A WSCD1 WTIP WWC1 WWOX XK XRCC2 YAE1 YPEL2 ZBED1 ZBED11 ZBTB16 ZBTB2 ZBTB8B ZC3H12B ZDHHC15 ZFAND4 ZFP14 ZFP3 ZFP30 ZG16 ZMIZ1 ZMYND8 ZNF106 ZNF141 ZNF148 ZNF157 ZNF18 ZNF181 ZNF184 ZNF185 ZNF283 ZNF292 ZNF322 ZNF334 ZNF407 ZNF445 ZNF468 ZNF48 ZNF486 ZNF527 ZNF536 ZNF565 ZNF578 ZNF584 ZNF600 ZNF608 ZNF611 ZNF664 ZNF675 ZNF678 ZNF696 ZNF701 ZNF716 ZNF718 ZNF730 ZNF799 ZNF827 ZNF875 ZNF90 ZNF92 ZNG1E ZNG1F
